Source: Rummagene, which extracts columns of genes from supplementary tables. Genes are given as human symbols even where the study used another organism, and not in the table's order.

Genes (6): C3, C2, C4A, C9, C6, C7
Column: RA-015-D5RA03587B-s001.pdf-5-O2

Genes (12): C9, MARCKSL1, C4A, C5, C6, F5, F2, C3, C2, C12orf57, KRT1, C7
Column: RA-015-D5RA03587B-s001.pdf-5-Mn1

Genes (5): C4A, C6, C5, C7, C12orf57
Column: RA-015-D5RA03587B-s001.pdf-10-C4

Genes (8): F10, C7, F12, C9, C4A, C12orf57, C5, C2
Column: RA-015-D5RA03587B-s001.pdf-20-C4

Genes (5): C9, C7, SUPT20H, C6, C4A
Column: RA-015-D5RA03587B-s001.pdf-25-C4

Genes (10): F8, F3, F10, F5, F9, F11, F2, ATP5PF, F7, F12
Column: RA-015-D5RA03587B-s001.pdf-28-Mn1

Genes (8): C5, C5AR1, F5, C4A, C7, F2, C2, ATP5PF
Column: RA-015-D5RA03587B-s001.pdf-32-O5

Genes (19): F3, F2, F7, C12orf57, F12, F11, C2, C4A, F9, C6, F10, C7, ATP5PF, F8, C9, C3, F5, SUPT20H, C5
Column: RA-015-D5RA03587B-s001.pdf-37-Atom

Genes (6): SUPT20H, C7, C3, C6, C12orf57, C9
Column: RA-015-D5RA03587B-s001.pdf-45-C2

Genes (11): F5, C5, F3, ATP5PF, F2, C4A, C3, C7, SUPT20H, C6, C2
Column: RA-015-D5RA03587B-s001.pdf-46-O3

Genes (5): C6, C5, C4A, C7, C3
Column: RA-015-D5RA03587B-s001.pdf-50-C2

Genes (6): C4A, C5, C3, C2, C6, C7
Column: RA-015-D5RA03587B-s001.pdf-51-C5

Paper: PMC12415684
